Paper: PMC1904459
Source: Rummagene, which extracts columns of genes from supplementary tables. Genes are given as human symbols even where the study used another organism, and not in the table's order.

Column: 1471-2105-8-192.nxml--Official_Symbol
Caption: probes, their official symbols, descriptions, estimated coefficients and corresponding OIs are shown in Table **2**  DLBCL data: genes with nonzero estimatesCDK7SMYD5CPR2LDHANME1IGFALSCR2HLA-DMBHLA-DRB1PTK2MFHAS1MMP2ST14EDN1
Genes (14): CDK7, CR2, EDN1, FASTKD4, HLA-DMB, HLA-DRB1, IGFALS, LDHA, MFHAS1, MMP2, NME1, PTK2, SMYD5, ST14
